Paper: PMC13642958
Gene lists read by software from the paper's tables and supplementary files (Rummagene). Names were converted to human gene symbols, whatever the organism studied; row order is not kept.

Column: 41398_2026_4222_MOESM3_ESM.xlsx-STable_3-Unnamed_5
Genes (29): PDE1B AVPR1A ALPL AGTR1 CA7 NR1I2 ADORA1 HCAR3 GSTP1 PDE1A REN ADORA2A KCNK2 CPT1A SCNN1A MMP2 CA1 SLC12A4 PGR SFRP4 CA2 IFNAR2 CACNA1A ADRA1A CACNB1 PPARG SCN5A ADRB1 SCNN1G

Column: 41398_2026_4222_MOESM3_ESM.xlsx-STable_3-Unnamed_6
Genes (28): ADRA1B SCNN1B ADORA2A PDE1A NT5E CA1 CPT2 CA9 NR1I2 PDE1B ADRA1A AHR CA2 ADRA2A HCAR2 KCNK1 EGFR SLC12A5 PPARA GPR35 CHRM1 ADRB1 SCNN1A KCNJ12 CACNB4 MMP9 RYR2 KCNQ1

Column: 41398_2026_4222_MOESM3_ESM.xlsx-STable_3-Unnamed_7
Genes (16): PDE1B ADRA1B SMPD1 CFTR AHR ADRA1A SCNN1B ADRA2A PPARGC1B CA1 SCNN1G CHRM2 LTA4H HRH1 NDUFC2 KCNK6

Column: 41398_2026_4222_MOESM3_ESM.xlsx-STable_3-Unnamed_8
Genes (8): ADRA2B ADRA1A AOC1 CA2 PDE1A HRH2 ADRA1B KCNH6

Column: 41398_2026_4222_MOESM3_ESM.xlsx-STable_3-Unnamed_9
Genes (5): SLC9A1 KCNH7 CHRM1 ADRA1B ADRA2C

Column: 41398_2026_4222_MOESM3_ESM.xlsx-STable_5-Unnamed_8; 41398_2026_4222_MOESM3_ESM.xlsx-STable7-Unnamed_6; 41398_2026_4222_MOESM3_ESM.xlsx-STable9-Unnamed_4
Genes (21): INA LHX5 CYP17A1 NT5C2 SEMA3F ARL3 CD164L2 CKAP5 JPH2 YBX3 OAS3 BCAR1 CNNM2 EHBP1L1 CACNA2D2 MPHOSPH9 CACNA1D TRIM8 TPCN1 FES CUX2

Column: 41398_2026_4222_MOESM3_ESM.xlsx-STable8-Unnamed_5
Genes (23): JPH2 SEMA3F EHBP1L1 BORCS7 MPHOSPH9 CYP17A1 INA YBX3 CKAP5 BCAR1 TPCN1 CACNA2D2 CACNA1D NT5C2 ARL3 CNNM2 FES CUX2 TRIM8 LHX5 CD164L2 AS3MT OAS3

Column: 41398_2026_4222_MOESM3_ESM.xlsx-STable11-Unnamed_2
Genes (51): HYAL1 CNNM2 PDCD11 SLC38A3 KMT5A CYB561D2 EHBP1L1 MTRFR WASF2 ZMYND10 CFDP1 ATP2B1 NOB1 GNAI2 ARL6IP4 AS3MT ARL3 CDK2AP1 NT5C2 IFRD2 SBNO1 PITPNM2 TRIM8 CYP17A1 BORCS7 TMEM170A SLC68A1 RASSF1 ADGRL1 RILPL2 MPHOSPH9 SEMA3B SFXN2 YWHAE TUSC2 HORMAD1 OGFOD2 LSMEM2 INA GPR3 WBP1L CD164L2 MYL3 HYAL3 CUX2 SUFU FES SEMA3F RPH3A ARHGAP1 FGF5

Column: 41398_2026_4222_MOESM3_ESM.xlsx-STable12-Supplemental_Table_12_Expression_levels_of_the_pleiotropic_genes_across_54_tissues_from_Genotype-Tissue_Expression_version_8; 41398_2026_4222_MOESM3_ESM.xlsx-STable12-Unnamed_1
Genes (23): CACNA1D CUX2 CYP17A1 CKAP5 JPH2 BCAR1 ATP2B1 ARL3 CACNA2D2 EHBP1L1 AS3MT MPHOSPH9 INA YBX3 FES SEMA3F TRIM8 OAS3 CD164L2 LHX5 NT5C2 CNNM2 TPCN1

Column: 41398_2026_4222_MOESM3_ESM.xlsx-STable_14-Unnamed_2
Genes (34): HYAL3 PDCD11 KMT5A SLC68A1 FES CD164L2 PITPNM2 WASF2 CFDP1 MPHOSPH9 ARL3 WBP1L ATP2B1 NT5C2 ZMYND10 CDK2AP1 SUFU LSMEM2 INA HORMAD1 RILPL2 OGFOD2 RASSF1 ADGRL1 CYB561D2 EHBP1L1 CNNM2 CYP17A1 ARL6IP4 BORCS7 MTRFR TRIM8 AS3MT SFXN2

Column: 41398_2026_4222_MOESM3_ESM.xlsx-STable17-Unnamed_1; 41398_2026_4222_MOESM3_ESM.xlsx-STable17-Unnamed_3
Genes (41): RILPL2 ARL6IP4 WBP1L SEMA3B CFDP1 SFXN2 WASF2 MTRFR SBNO1 GPR3 RASSF1 SLC68A1 ARL3 SLC38A3 OGFOD2 SUFU HYAL3 FES IFRD2 TRIM8 CD164L2 RPH3A CUX2 CYP17A1 HYAL1 PITPNM2 MPHOSPH9 EHBP1L1 NT5C2 SEMA3F KMT5A ARHGAP1 LSMEM2 GNAI2 ZMYND10 AS3MT INA BORCS7 CDK2AP1 CYB561D2 CNNM2

Column: 41398_2026_4222_MOESM3_ESM.xlsx-STable19-Unnamed_1
Genes (46): ZMYND10 HORMAD1 HYAL1 ARHGAP1 CYB561D2 TRIM8 BORCS7 KMT5A OGFOD2 SEMA3B CDK2AP1 WASF2 RILPL2 RPH3A RASSF1 ARL3 CFDP1 SLC68A1 CUX2 INA NT5C2 MTRFR CNNM2 WBP1L ARL6IP4 FES LSMEM2 PITPNM2 CD164L2 SUFU SLC38A3 IFRD2 ATP2B1 SEMA3F CYP17A1 PDCD11 GPR3 SBNO1 SFXN2 MPHOSPH9 TMEM170A GNAI2 HYAL3 EHBP1L1 AS3MT ADGRL1

Column: 41398_2026_4222_MOESM3_ESM.xlsx-STable_21-Supplemental_Table_21_Node_degree_for_pleiotropic_genes_in_the_STRING_protein_protein_interaction_network
Genes (8): AS3MT CACNA2D2 NT5C2 CYP17A1 YBX3 JPH2 CACNA1D CNNM2

Column: 41398_2026_4222_MOESM3_ESM.xlsx-STable_22-Supplemental_Table_22_Detailed_interaction_evidence_for_pleiotropic_gene_pairs_in_the_STRING-derived_protein_protein_interaction_PPI_network
Genes (5): CYP17A1 CNNM2 ARL3 AS3MT CACNA1D

Column: 41398_2026_4222_MOESM3_ESM.xlsx-STable_22-Unnamed_1
Genes (7): CNNM2 YBX3 JPH2 CACNA2D2 CYP17A1 NT5C2 AS3MT

Column: 41398_2026_4222_MOESM3_ESM.xlsx-STable27-Supplemental_Table_27_Instrumental_variables_IVs_applied_in_the_drug_target_MR_analysis; 41398_2026_4222_MOESM3_ESM.xlsx-STable28-Supplemental_Table_28_Results_of_the_drug_target_MR_analysis; 41398_2026_4222_MOESM3_ESM.xlsx-STable29-Unnamed_1
Genes (67): SCNN1B REN KCNQ1 PPARGC1B CPT2 SMPD1 IFNAR2 HCAR2 ADRA2C HRH2 NDUFC2 LTA4H AHR NT5E AVPR1A SLC12A4 PDE1B CACNB4 MMP2 CACNA2D4 EGFR CFTR KCNH6 SLC12A5 ADRA1B CPT1A RYR2 ADRA1A CA1 PLAU PPARG ALPL CHRM2 SCN10A KCNK6 SCN5A CHRM1 SLC9A1 THRA KCNK1 KCNK2 CACNA1A AOC1 ADRA2A GPR35 CACNB1 KCNJ12 HCAR3 PDE1A KCNH7 SCNN1G ADORA2A CA7 SFRP4 HRH1 GSTP1 NR1I2 CHRM4 ADRA2B CA9 CA2 ADRB1 PGR SCNN1A MMP9 PPARA AGTR1
